Paper: PMC10110878
Source: Rummagene, which extracts columns of genes from supplementary tables. Genes are given as human symbols even where the study used another organism, and not in the table's order.

Column: DataSheet1.DOCX-2-Gene_name
Caption: Click here for additional data file
Genes (20): NDUFC2, NDUFS8, NDUFS3, NDUFA8, NDUFB10, NDUFA13, NDUFB9, NDUFA5, NDUFB8, NDUFA9, NDUFS2, MT-ATP6, NDUFA11, NDUFV2, NDUFS5, MT-ATP8, NDUFS1, NDUFB3, NDUFB11, NDUFV1
